Paper: PMC12103654
Gene lists read by software from the paper's tables and supplementary files (Rummagene). Names were converted to human gene symbols, whatever the organism studied; row order is not kept.

Column: MCO2-6-e70225-s001.docx-0-Gene_name; MCO2-6-e70225-s001.docx-0-Gene_id
Genes (11): CD22, SELL, CD69, CCL21, C3, SELPLG, ITGAX, CCL19, CCR7, IL7R, ITGB2
